Paper: PMC7791175
Source: Rummagene, which extracts columns of genes from supplementary tables. Genes are given as human symbols even where the study used another organism, and not in the table's order.

Column: CPR-54-e12936.nxml--Related_gene
Genes (6): CHI3L1 CREB3 MCL1 MDM2 RBPJ TET1
